Paper: PMC5440480
Source: Rummagene, which extracts columns of genes from supplementary tables. Genes are given as human symbols even where the study used another organism, and not in the table's order.

Column: 13365_2016_Article_504.nxml--Gene_protein_symbol
Caption: D (gD) and group glycoprotein B (gB) receptors are known to be essential for HSV-**1**  Known gD and gB receptors for HSV-1TNFRSF14PVRL1PILRAMAGMYH9
Genes (5): TNFRSF14, MAG, NECTIN1, MYH9, PILRA
